Gene lists read by software from the paper's tables and supplementary files (Rummagene). Names were converted to human gene symbols, whatever the organism studied; row order is not kept.

Genes (11): GIP ACOX1 CAD GK CD36 PYY HK2 CCK FAS BCAT2 UBE2B
Column: fnut-02-00022.nxml--Gene
Caption: with Primer Express software and the sequence of each primer is given in Table **2**  Primer sequences used for liver, muscle, adipose tissue, and intestine mRNA analysisGKL-PKHK2ACCFASACOX1CPT1aCPT1 bCD36PGC1αPPARαBCAT2BCKDHαUBE2BCADCCKPYYGLP-1GIP

Paper: PMC4497311
